Paper: PMC3138766
Gene lists read by software from the paper's tables and supplementary files (Rummagene). Names were converted to human gene symbols, whatever the organism studied; row order is not kept.

Column: pone.0022148.s004.xls-Suppl_Table_3-Symbol
Caption: (RT2 Profiler) provided by SABiosciences. Data obtained from 37 plates are listed in Supplementary **Table S3**  PCR array data for analysis. The PCR array data from 26 MPN patients (M plus number) and 11 healthy volunteers (N plus number) are shown. We analyzed this table using a web-based tool (RT2 Profiler) provided by SABiosciences.(XLS)  Click here for additional data file
Genes (89): SH2B2 YY1 JAK2 EGFR IL2RA F2 JUN SOCS3 SP1 MMP3 STAT5B GATA3 SOCS1 IFNAR1 STAT2 STAT5A FCER1A CRK IL4 OSM STUB1 SPI1 CXCL9 IL20 TYK2 OAS1 HMGA1 IRF9 SH2B1 PPP2R1A IRF1 ISG15 PDGFRA SMAD3 CSF2RB SRC NR3C1 B2M CDKN1A GHR EPOR INSR NOS2 PTPN1 FCGR1A NFKB1 SOCS4 STAT4 STAT3 IL2RG SOCS5 GBP1 BCL2L1 PTPRC MYC JUNB IFNG CRP RPL13A MPL SMAD1 HPRT1 USF1 JAK1 PIAS2 SLA2 SOCS2 STAT6 GAPDH STAM JAK3 SMAD2 ACTB FAS SIT1 PRLR CEBPB CSF1R PIAS1 F2R SMAD4 IL10RA A2M IFNGR1 IL4R IL6ST CCND1 SMAD5 STAT1
